Paper: PMC8658758
Gene lists read by software from the paper's tables and supplementary files (Rummagene). Names were converted to human gene symbols, whatever the organism studied; row order is not kept.

Column: materials-14-07399.nxml--Sample
Caption: factor, and C1 is the backscattering parameter. The obtained fitting parameters are given in **Table 2**  Drude–Smith fitting parameters for AgNW samples CC8C7C6C5C4C3C2C1
Genes (6): C4A, C2, C3, C5, C7, C6
